Paper: PMC12183871 (part 5 of 5)
Gene lists read by software from the paper's tables and supplementary files (Rummagene). Names were converted to human gene symbols, whatever the organism studied; row order is not kept.

Column: 12933_2025_2749_MOESM15_ESM.csv--ENSEMBL
Genes (358): DEGS1, ELANE, DYNC1H1, AP1M1, SERPINB3, ALDH3B1, ATG7, IFNAR1, CPNE3, CEACAM1, ZBTB16, RIGI, IL10, CLEC4A, CCND3, ANXA3, ANO6, RAB3D, STAT3, LTA4H, RASGRP1, OPRK1, B4GALT1, MMP25, PSEN1, VSIR, PDAP1, SLC2A5, PSMB1, LTF, PAK1, APBB1IP, IQGAP2, YPEL5, GDI2, IFNGR1, SCGB1A1, RIPOR2, NBEAL2, SLC2A3, KCNAB2, CCL2, PPP3CA, CYSTM1, FCN1, MYH9, RAB44, MFHAS1, RAC2, FGR, FABP5, MGAM, RAB27A, GPR68, APCS, VCL, HSPB1, DNAJC5, ADA, SMAD3, INAVA, XRCC5, TMED10, CEBPA, CD48, DOCK2, NLRP1, BRD4, PNP, PDE4B, ITGAV, OLR1, ITPKB, DOCK8, ITGAM, MPO, SLC44A2, SBNO2, DSC1, ATM, PSAP, MAD1L1, STBD1, NFAM1, SOCS6, CRISPLD2, PLAC8, PLEKHO2, LILRA5, THY1, STK10, RAB7A, PGLYRP1, AP2A2, DSP, BTLA, CD47, CD55, ARSB, NLRC4, MNDA, IL36R, TCN1, ABCA13, TMEM131L, AHR, LILRB3, PIK3R6, PTPRC, GPR132, LRRK2, AP3B1, ENPP4, PIK3CD, HLX, PDE4D, S1PR3, PDXK, ATP8B4, PKNOX1, CYFIP1, CYBA, APRT, QPCT, KLF4, RAP1B, CD53, GCNT1, NLRP12, FCAR, KLF6, ANXA2, TNFSF10, WNK1, ZFP36L1, TLR9, ACP3, SMPDL3B, GOLGA7, APAF1, PRAM1, LILRA2, P2RX7, NAMPT, ARHGAP45, UBASH3B, HRH1, S100A9, ZFP36L2, PRKCD, MAPK1, OSTF1, CMTM6, HEBP2, ZBP1, ABCA1, IRF1, IGF2R, S100A11, CSF1, SLC15A4, IFNK, ALOX5, CORO1A, SGMS2, RNASET2, NFKBIA, PTPRE, CDC42, RASSF2, EIF2AK2, CXCR6, PGM2, RAC1, ANPEP, FZD5, HPSE, F3, TFRC, GLIPR1, SCAMP1, AMPD3, KCMF1, RNASE3, AQP9, CTSZ, ICOS, ITGB2, LPL, CD44, IST1, CRTAM, GSTP1, CDH5, DUSP10, CD200, HAVCR2, CTSB, TGFBR2, SLC1A2, AOAH, PGAM1, CLEC12A, PRDM1, SMAD7, LGALS3, S100A8, AGPAT2, HVCN1, ORM1, HSPA6, TOM1, PTPRJ, INPP5D, PELI1, ADGRE5, CFD, ZMIZ1, TLR3, CD82, MYD88, SNAP23, GAA, MME, LY96, RHOH, PSMA1, GRN, TOLLIP, IRF7, CCL20, CCN3, CYRIB, KIF1B, TLR4, TIMP2, LILRB2, COTL1, PTPN2, F12, IL1R1, UBR4, FCGR2B, CTSS, LPCAT1, GRB2, PRCP, RAB31, S100A12, CD14, SLC46A2, MYB, TNFSF8, NLRP3, MGST2, WDR1, LCN2, HSPA8, COMMD9, STOM, JAK2, TNFSF13B, CD86, TNFRSF1B, SP3, INHBA, PCDH7, C3AR1, DNAJC13, TSPAN14, MEP1A, TNFAIP3, GLMN, PRG2, TNFSF14, KIF13B, CNR2, PIK3R1, FOXP1, RHOA, BCL11B, MSR1, JAK3, GSN, CTSD, OLFM4, ROCK1, ATP11B, RHOG, DGAT1, ORM2, C3, BIN2, FUT7, ATP6V0A1, GNS, RAF1, BCL2, DEFA1B, LDLR, NFATC4, BTG2, C1QTNF3, MAFB, RHOF, PLD1, NFKBIZ, S100P, WDFY4, CXCL8, IQGAP1, ESR1, GPR183, LAIR1, MAN2B1, RNF144B, TRPM2, PTAFR, BCL6, CTSH, SEMA4D, LCP1, LILRB1, MYC, SLCO4C1, GPR84, PYGL, IFNA14, CASP1, CDC50A, TNFAIP6, TMEM63A, KCNMB2, PREX1, ATP11A, TRIB1, FPR1, SIRPA, CBLB, CXCL6, VAPA, BRI3, CD200R1, KCNJ2, EDN1, STXBP2, RUNX1, NCK2, PPARD, FCGR2A, PRNP, CDKN1A, ACTR2, MARCO, GUSB, RAB6A, ETS1, CNR1

Column: 12933_2025_2749_MOESM15_ESM.csv--SYMBOL
Genes (360): CYFIP1, VSIR, OSTF1, MYB, AQP9, BIN2, PGLYRP1, GSN, BCL6, ZFP36L2, CD48, STAT3, PLAC8, TMED10, FABP5, RAC1, PREX1, S100A12, STBD1, PRNP, PRAM1, ITGAV, CXCR6, S100A11, NBEAL2, FCAR, INHBA, MME, LAIR1, HRH1, TLR3, RAC2, S100P, S100A8, IST1, GDI2, OLFM4, JAK2, NFKBIZ, FCN1, MAPK1, DSP, IFNA14, IL10, LGALS3, PDE4B, PLEKHO2, TRIB1, GPR84, BCL2, C3AR1, ZMIZ1, SCGB1A1, AMPD3, KCNJ2, BCL11B, PNP, RAB7A, ARSB, ZFP36L1, CD55, DNAJC5, B4GALT1, TRPM2, SMPDL3B, HAVCR2, ATG7, MEP1A, LRRK2, PTPRJ, CD82, PSAP, NLRP12, GPR68, ATM, CD47, LCN2, GAA, TNFAIP6, CNR2, PSMA1, ZBP1, ANO6, SNAP23, ADA, FUT7, MAN2B1, ITGB2, SLCO4C1, CPNE3, UBR4, RHOG, BTG2, NFKBIA, ITPKB, QPCT, HSPA6, CASP1, KLF6, JAK3, WDR1, FOXP1, TNFSF13B, FCGR2B, TNFSF14, XRCC5, PTPRC, FZD5, DNAJC13, CTSB, HSPA8, HLX, MGST2, CTSH, RAF1, IRF7, ORM1, LILRB1, DEFA1B, DYNC1H1, PIK3R6, PGAM1, LY96, SBNO2, STXBP2, TOM1, MAD1L1, ANXA2, CD53, IGF2R, RIGI, PAK1, ETS1, MYD88, PRKCD, ARHGAP45, CBLB, PLD1, IL36R, CYRIB, C3, LCP1, STOM, RAB6A, GPR132, GRN, AHR, GCNT1, IFNAR1, TNFRSF1B, AP1M1, SLC15A4, ITGAM, KCMF1, NLRP1, GUSB, RNASET2, DEGS1, RAP1B, TMEM131L, EDN1, EIF2AK2, GNS, P2RX7, F12, PSEN1, PTPN2, PRDM1, MSR1, APBB1IP, RIPOR2, MPO, HVCN1, PPP3CA, UBASH3B, PIK3R1, CCL2, PDAP1, PDE4D, FGR, SIGLEC5, KLF4, BRI3, IRF1, CNR1, LPCAT1, LILRA5, ANXA3, PYGL, SP3, PTPRE, ICOS, PRG2, PGM2, NAMPT, HEBP2, ATP11B, ATP8B4, KIF13B, PRCP, MNDA, RHOA, RASGRP1, TIMP2, CRISPLD2, FCGR2A, LDLR, SLC46A2, ORM2, IFNGR1, YPEL5, GLMN, SLC2A5, CD86, CTSD, DGAT1, F3, MFHAS1, GOLGA7, ACTR2, TSPAN14, STK10, RUNX1, AOAH, RAB3D, VAPA, TCN1, ZBTB16, BTLA, APRT, S1PR3, TFRC, ABCA13, INPP5D, SLC1A2, PPARD, INAVA, AP2A2, CEBPA, TLR4, CXCL6, LTF, NCK2, TNFSF8, BRD4, CD200, VCL, CCN3, SEMA4D, CDH5, MARCO, IFNK, NLRC4, APCS, TGFBR2, HPSE, MAFB, CYBA, RAB44, RAB27A, IL1R1, MYH9, GSTP1, PKNOX1, CD44, NFAM1, NLRP3, MMP25, DOCK2, THY1, ROCK1, GLIPR1, ANPEP, SLC2A3, DSC1, LILRB2, CXCL8, SERPINB3, PELI1, CDC50A, CLEC4A, RNF144B, RHOH, PCDH7, FPR1, DOCK8, PIK3CD, RASSF2, CORO1A, APAF1, KCNMB2, CLEC12A, CFD, LTA4H, CSF1, ADGRE5, SMAD7, PTAFR, PDXK, CTSZ, CYSTM1, ESR1, ATP11A, TLR9, LPL, CDKN1A, TOLLIP, KCNAB2, COMMD9, IQGAP1, GPR183, WNK1, CD200R1, ABCA1, CDC42, COTL1, OLR1, CRTAM, HSPB1, LILRA2, ACP3, SIRPA, CMTM6, S100A9, ALOX5, MYC, NFATC4, DUSP10, SMAD3, C1QTNF3, ENPP4, RNASE3, CCND3, CEACAM1, CASP12, TNFSF10, ALDH3B1, PSMB1, AP3B1, OPRK1, KIF1B, IQGAP2, ELANE, AGPAT2, SLC44A2, ATP6V0A1, GRB2, SGMS2, CD14, LILRB3, WDFY4, TMEM63A, SCAMP1, CCL20, RAB31, TNFAIP3, RHOF, SOCS6, CTSS, MGAM
